Gene lists read by software from the paper's tables and supplementary files (Rummagene). Names were converted to human gene symbols, whatever the organism studied; row order is not kept.

Genes (9): HPRT1, UXT, RPS15, B2M, RPS9, EEF1A1, RPL4, RPS23, ACTB
Column: 41598_2022_Article_22588.nxml--Unnamed_0
Caption: minimum SD value of 0.341 with smallest variation, followed by RPS23, RPS9, RPL4, EEF1A1, RPS**15**  Analysis of repeated pair-wise correlation amongst genes in ZAP with BestKeeper indexACTBp valueRPS9EEF1A1RPS15RPS23UXTRPL4B2MHPRT1

Paper: PMC9630269
